Paper: PMC8501971
Source: Rummagene, which extracts columns of genes from supplementary tables. Genes are given as human symbols even where the study used another organism, and not in the table's order.

Column: gkab787.nxml--Gene_symbol
Caption: splice variant expression were compared between non-infected primary B cells, B cells infected for **1**  Putative functional impact of alternative splicing of both non-symmetrical exons and poison exons in primary B or EBV-infected B cells. Non-symmetric exons as well as PTC-containing ASEs (poison exons) from our panel of validated events were identified using FasterDB (http://fasterdb.lyon.unicancer.fr/; (83)). Affected exons are identified by their given number in FasterDB, and the corresponding ΔPSI sign indicated. In several cases, the predicted impact (i.e. NMD trigger or truncated protein genesis) has previously been reported, thereby supporting our predictions. Corresponding bibliographic references are as follows: (a) Fidaleo et al. (84); (b) Hubert et al. (85); (c) Barbier et al. (86); (d) Boutz et al. (87); (e) Sun et al. (88); (f) Moutarda-Maarabouni et al. (89); (g) Hyvönen et al. (90); (h) Lareau et al. (66); (i) Sureau et al. (91); (j) Ni et al. (68). * indicates an ASE not reported in FasterDBACAA1BEND5*CHD1L*HNRNPH1HNRNPH3*HRASHSD17B4*PMPCB*PTBP2RBM5RBM10SIGIRR*SRSF2DHX9IVNSIABPNAA25PARP11PRPF3SAT1SFRS17ASNRNP70SRSF7ABHD10IRF4IRF7NKTRDOK1FAM36AMED31
Genes (22): HRAS, AKAP17A, COX20, SRSF7, MED31, ACAA1, PRPF3, PARP11, NKTR, PTBP2, RBM5, RBM10, SRSF2, DHX9, NAA25, SAT1, IRF7, ABHD10, HNRNPH1, SNRNP70, IRF4, DOK1
